Paper: PMC10945326
Gene lists read by software from the paper's tables and supplementary files (Rummagene). Names were converted to human gene symbols, whatever the organism studied; row order is not kept.

Column: AMA-52-169.nxml-Table_1-Gene_name
Genes (5): GFAP HMGB1 IL10 IL6 TLR4
